Paper: PMC9610715
Gene lists read by software from the paper's tables and supplementary files (Rummagene). Names were converted to human gene symbols, whatever the organism studied; row order is not kept.

Column: pharmaceutics-14-02168.nxml--Gene
Caption: ng of RNA converted into cDNA. Primer sequences used for qPCR are listed in **Table 1**  Oligonucleotide primer sequences used for real-time PCRSIRT2TP53CASP8CASP9CASP3ACTB
Genes (6): CASP8 CASP3 ACTB CASP9 SIRT2 TP53
